Paper: PMC5867863
Source: Rummagene, which extracts columns of genes from supplementary tables. Genes are given as human symbols even where the study used another organism, and not in the table's order.

Column: genes-09-00142.nxml--Gene_Name
Caption: cis target genes of DE lncRNAs were also significantly DE between D33 and D96 (**Table 3**)  Differentially expressed lncRNAs and their corresponding differentially expressed potential cis target genes in ileum and rumen tissuesOAFCSRP1GPATCH2TRPM2UBE2G2ZMAT3MBOAT2STX10NFIXTRMT1ENSBTAG00000021367ENSBTAG00000016074MOXD1GFPT1WDR97MAF1EXOSC4GPAA1eef1dKMT2BANKFY1LEPROTL1PLEKHA2GPM6AASH2LSH3KBP1GPC4ENSBTAG00000030024
Genes (33): MEOX1, EPHA7, MAN2A1, SCEL, ATG16L2, NRAS, IKZF2, IGF2, EYA2, TASOR, SLC26A9, BICD2, PARP10, LY6D, ADAMTS19, LMBRD2, PIEZO2, EMB, RSAD2, FREM2, D2HGDH, ODF2L, ISG15, MUC1, NEMF, FMR1, PAPPA2, OAS2, GCFC2, FAM204A, TOP2B, PEG10, MINAR2

Column: genes-09-00142.nxml--Gene_Symbol
Genes (24): STX10, MOXD1, SH3KBP1, PLEKHA2, ANKFY1, KMT2B, OAF, GPAA1, MAF1, MBOAT2, WDR97, LEPROTL1, ZMAT3, TRPM2, GPM6A, GPATCH2, GFPT1, NFIX, TRMT1, GPC4, EXOSC4, CSRP1, UBE2G2, ASH2L
